Paper: PMC10353998 (part 25 of 25)
Gene lists read by software from the paper's tables and supplementary files (Rummagene). Names were converted to human gene symbols, whatever the organism studied; row order is not kept.

Column: 41467_2023_39965_MOESM9_ESM.xlsx-P633L_nuc_enriched-gene_name
Caption: Next, we investigated whether the protein binding partners of nuclear or cytoplasmic RBM20-P**6**  Supplementary Data 6
Genes (113): PUM2, NCOA5, RPL27A, PUM1, CTTN, PPHLN1, AGO2, FLNA, BAG3, PPIA, OGT, ATXN2, TIMM8B, WDR5, PSPC1, SMC3, CALD1, PLK1, GRB2, DNAJC7, FASN, IFI16, YWHAQ, CCAR2, PSMB2, PSMC3, RUVBL2, FMR1, GANAB, PHGDH, DDB1, ZNF638, FUBP3, NUP155, DYNC1H1, NUMA1, DDX3X, FXR1, CDKN2AIP, KPNA2, TCP1, SLTM, RARS1, PICALM, PSMA2, PSMA5, DDX50, DNAJA3, HSPA8, MPHOSPH8, DNAJA2, CCT5, GIGYF2, NONO, SAFB2, HSPA5, KPNB1, STAT3, USP9X, PKP2, GTF2I, TRRAP, MLF2, TASOR, NIP7, RPL5, MAP4, WDR26, U2SURP, HSPH1, TIMM8A, HCFC1, SMC1A, PSMC6, MRTO4, UBAP2L, SND1, AKAP8L, TSLIG3A, UBR5, TXN, SAFB, CCT6A, BAG2, SACK1A, RBM6, RBM12B, RTCB, SFPQ, RBM5, CCT4, PCNP, HSPB1, VPS35, IPO7, PFKP, PSMC5, RBM4, YTHDF2, RBMXL1, MTHFD1, HSPA9, TUBB, ZNF326, NUDC, PABPC4, PABPC1, RUVBL1, DNAJA1, ACTL6A, TUBA4A, DDX1, TIMM13

Column: 41467_2023_39965_MOESM9_ESM.xlsx-R634Q_nuc_enriched-gene_name
Caption: Next, we investigated whether the protein binding partners of nuclear or cytoplasmic RBM20-P**6**  Supplementary Data 6
Genes (135): CCT6A, ZNF638, EEF1D, RTCB, FABP5, MPHOSPH8, PSMA5, VPS35, CNOT1, BAG2, TRRAP, MOV10, RUVBL1, EDC4, TIMM8B, YTHDF2, PLK1, NUP93, PHGDH, SMC1A, PFKM, IARS1, TUBB, AGO2, CCT7, RBMXL1, MTHFD1, PFKP, RBM12B, RBM6, RUVBL2, MAP4, PUM2, SFPQ, HSPA5, PCNP, RPL5, SAFB, TXN, HDGF, SMC3, GCN1, RTRAF, SND1, SLTM, CCT8, RBM5, HSPA8, CALD1, TUBA4A, ACTL6A, YWHAQ, RARS1, CAPZA1, CCT5, FLNA, RRM1, KPNB1, PSMC6, TRIP13, BTF3, NCOA5, TCP1, HSPA9, EPRS1, SPTAN1, KPNA2, CLTC, FMR1, PSMC3, COPA, RPL36, ZNF326, RAE1, HSPH1, NUDC, HSPD1, DNAJA3, IPO7, GIGYF2, GTF2I, PSPC1, MCM7, SPTBN1, STAT3, TSLIG3A, MCM4, IQGAP1, CCT4, TIMM13, ABCF2, ATXN2, DYNC1H1, MCM3, TIMM8A, EEF1G, SAFB2, USP9X, NUP88, DNAJA2, YWHAE, MLF2, COPB2, DNAJC7, FASN, HSPB1, DARS1, ATXN2L, OGT, GANAB, FUBP3, ANXA1, PPIA, UBAP2L, EEF1B2, RPL23, DDB1, NONO, PUM1, FXR1, CTTN, DDX6, CCT2, DNAJA1, FUBP1, PKP2, WDR26, GRB2, DDX20, MRTO4, PABPC1, DDX1, BAG3, WDR5, PABPC4

Column: 41467_2023_39965_MOESM9_ESM.xlsx-WT_cyt_enriched-gene_name
Caption: Next, we investigated whether the protein binding partners of nuclear or cytoplasmic RBM20-P**6**  Supplementary Data 6
Genes (34): HSPA5, HSPH1, BUB3, BAG2, HSPA8, SF3A2, HNRNPA1, TRA2A, TRRAP, CHERP, SAFB2, WDR26, PSMC6, USP9X, POLR2B, RALY, RBM17, TIMM8A, PLK1, PHF5A, HSPA9, SF3A3, TIMM8B, SAP18, ERH, RBMX, ZNF207, CHD1, SLTM, PCNP, U2SURP, SAFB, TNPO3, TIMM13

Column: 41467_2023_39965_MOESM9_ESM.xlsx-P633L_cyt_enriched-gene_name
Caption: Next, we investigated whether the protein binding partners of nuclear or cytoplasmic RBM20-P**6**  Supplementary Data 6
Genes (112): NCBP3, U2SURP, ZNF638, CTTN, THOC3, SACK1A, PLK1, GTF2I, HNRNPA0, CBX3, HSPA8, RALY, HNRNPA2B1, TRA2A, RBM17, TASOR, APOL2, HNRNPA1, CLTC, OGT, SLTM, SAFB2, NAP1L1, DNAJA3, CAPZA1, SRSF10, CCAR2, RBM8A, TIMM13, PCNP, TUBB, CAD, SUB1, EIF4A3, RBM22, DNAJA1, GEMIN5, PSMD3, BUB3, ZNF207, HNRNPD, DDX20, HSPA5, ERH, PHGDH, DNAJC7, SRSF9, IPO7, GEMIN4, SYNCRIP, STAT3, PSMC2, SF3B6, SAFB, RBMXL1, PFKP, FABP5, HNRNPL, PSMC6, MOV10, HNRNPC, TUFM, USP9X, RBMX, CSTF1, TNPO1, ESRP2, HSPA9, DNAJA2, RARS1, DYNC1H1, TUBA4A, RAE1, NCOA5, YWHAQ, EDC4, ZNF326, HNRNPDL, BSG, TIMM8A, HSPH1, HSPA4, HNRNPH3, BAG3, TRRAP, HSPB1, PUM1, DARS1, TAF15, HNRNPA3, BAG2, FLII, MYO1C, EPRS1, PUM2, SOD1, PKP2, FUBP1, GRB2, MSN, CSTF2, RAB3GAP2, WDR26, HNRNPAB, POLR2B, MYO1B, TRA2B, GANAB, FUBP3, TIMM8B, SF3A2, CLIC1

Column: 41467_2023_39965_MOESM9_ESM.xlsx-R634Q_cyt_enriched-gene_name
Caption: Next, we investigated whether the protein binding partners of nuclear or cytoplasmic RBM20-P**6**  Supplementary Data 6
Genes (135): RARS1, SNX9, HSPA8, SLTM, CDC27, POLR2B, USP9X, CBX3, RBM22, RBM7, CCAR2, BAG2, PSMD3, NCOA5, GEMIN5, HSPA5, PHGDH, SF3A1, SRSF9, SRSF10, EWSR1, TUFM, SF3B6, RUVBL2, PSMC6, PPIH, RAE1, DNAJC7, STAT3, SF3B2, GRB2, DNAJA3, SF3B3, WDR26, MFAP1, RBM14, PUM2, SAP18, TUBA4A, ZNF207, KPNA2, SF3A2, DDB1, DDX20, SF3A3, BUB3, DARS1, U2SURP, CHERP, MOV10, DYNC1H1, ACTL6A, AKAP8L, SAFB, HNRNPDL, PUM1, EPRS1, ERH, PLK1, USP7, RALY, TIMM13, FUS, PSMC2, HNRNPU, AGO2, HSPA9, RBM17, CTTN, CSTF1, CLIC1, PKP2, GEMIN4, TIAL1, TUBB, SNRPD2, HNRNPA1, DNAJA1, HSPA4, RBM8A, HNRNPAB, GTF2I, BAG3, CSTF2, PSMC3, PHF5A, TAF15, HSPH1, HNRNPD, ZNF326, RUVBL1, STRAP, MCM3, IPO7, TXN, PCNP, RAB3GAP2, THOC2, TRA2B, APOL2, TFG, ZNF638, NUP160, HSPB1, CDC40, SAFB2, RBMXL1, CAD, GCN1, EIF4A3, FUBP1, HNRNPA0, HNRNPL, THOC1, GANAB, ZC3H13, TIMM8B, PSMA5, PFKP, HNRNPC, RBMX, TIMM8A, TRA2A, FUBP3, TRRAP, UBR5, ESRP2, THOC6, HNRNPA2B1, HNRNPA3, HNRNPH3, DNAJA2, OGT, TNPO1, EDC4
